Source: Rummagene, which extracts columns of genes from supplementary tables. Genes are given as human symbols even where the study used another organism, and not in the table's order.

Genes (10): ATP5PF, F10, F11, F12, F2, F3, F5, F7, F8, F9
Column: 12889_2025_Article_25678.nxml-Table_1-Number

Paper: PMC12751786
